Gene lists read by software from the paper's tables and supplementary files (Rummagene). Names were converted to human gene symbols, whatever the organism studied; row order is not kept.

Genes (36): SAT1, CD44, HSPB1, CARS1, CBS, GSS, LPCAT3, MT1G, NCOA4, AKR1C1, RPL8, GCLC, NFE2L2, ALOX12, TFRC, SLC3A2, FANCD2, GLS2, NOX4, PTGS2, ACSL4, SLC7A11, HMGCR, GPX4, NOX1, CISD1, DPP4, GCLM, CHAC1, FDFT1, CS, ATP5MC3, EMC2, ALOX15, CRYAB, TP53
Column: table1.xlsx-Sheet1-Ferroptosis_regulators_genes
Caption: Click here for additional data file

Paper: PMC7994623
